Paper: PMC7432594 (part 3 of 4)
Source: Rummagene, which extracts columns of genes from supplementary tables. Genes are given as human symbols even where the study used another organism, and not in the table's order.

Column: JCSM-11-947-s009.xlsx-Table_S5-Unnamed_1
Genes (97): ALB, ALKAL2, AMY1B, AMY2A, AMY2B, ANGEL1, AZGP1, C2orf92, C5, CEL, CELA2A, CELA2B, CELA3A, CELA3B, CHAD, CHRD, CLPS, CLPSL1, CLPSL2, COCH, COL28A1, CPA1, CPA2, CPA4, CPB1, CTRB1, CTRB2, CTRC, CTRL, CYP2E1, DEFB1, DNASE1, DPEP1, ELAPOR1, EPO, ERO1B, ERP27, F11, FGFR3, FGL1, FKBP11, GDF10, GP2, GPHA2, GSG1, ITIH4, IZUMO4, KIRREL2, KLK1, LARGE2, LCN6, LHB, LIPF, MATN4, MT1G, MUC6, NOMO3, NPHS1, NRCAM, NRTN, PDIA2, PGA3, PGA4, PGA5, PILRB, PLA2G1B, PM20D1, PNLIP, PNLIPRP1, POMC, PRSS1, PRSS2, PRSS3, PRSS50, RAB26, REG1A, REG1B, REG3A, REG3G, RIC3, SEL1L, SEMA6D, SERPINA3, SERPINI1, SERPINI2, SFRP5, SLC39A14, SLC39A5, SPACA3, SPINK1, SPX, SYCN, TMEM52, TPST2, UMOD, VIPR2, ZNF98

Column: JCSM-11-947-s009.xlsx-Table_S5-Unnamed_2
Genes (232): A2ML1, ACP3, ADAM33, ADAMTS10, ADAMTS8, ADAMTSL4, ADGRD1, ADGRF1, AGER, ALB, ALDH9A1, AMY2A, AMY2B, ANGPTL1, ANGPTL4, AOC3, APBB1, APOD, B3GNT6, B3GNT8, BOC, C16orf89, C1QTNF7, C7, CADM3, CASQ2, CCL14, CCL19, CCL21, CCL23, CCN5, CCNL2, CD24, CDHR1, CEACAM7, CELA3A, CELA3B, CES4A, CFD, CHL1, CHRD, CHRDL1, CILP, CLDN7, CLEC18B, CLEC3B, CLPS, CNTNAP3B, COL14A1, COMP, CPA1, CPA4, CPB1, CRISP3, CRLF1, CRTAC1, CSAD, CST6, CTRB1, CTRB2, CTSG, CXCL12, CXCL17, CYP2C18, CYP2C9, CYP2E1, CYP2J2, D2HGDH, DCN, DEFB1, DHRS9, DIO2, DKK4, DLL1, DMKN, DNASE1L3, DPT, DUOX1, ECM1, ECRG4, EDN2, EDN3, EGFL8, EHF, ELN, ENDOU, EPGN, EPHX3, EPS8L1, ERO1A, F10, FBLN1, FGFBP1, FGFR3, FHL1, FIBIN, FMO2, FXYD1, GABBR1, GABRP, GALNT15, GASK1A, GDF10, GFOD2, GP2, GPIHBP1, GPR15LG, GPR162, GPX3, GREM2, GRHL3, HMCN2, HP, HPSE2, IGFBP6, IGFL1, IGLON5, IGSF10, IL11RA, IL17RC, IL1R2, IL1RN, IL34, ISM1, IZUMO4, KCNK7, KIFC2, KLK10, KLK11, KLK12, KLK13, KLK7, KLK8, LAMA2, LAMB4, LAT, LCN10, LCN6, LGI3, LGI4, LIPF, LNX1, LY6G5B, LYNX1, LYPD2, MAMDC2, MASP1, MCEE, MEGF6, MEIS1, METRNL, METTL17, MFAP4, MGST2, MICOS10-NBL1, MMP28, MMRN1, MOXD1, MST1, MYOC, NCAM1, NMU, NPPC, NTF3, NTF4, NTN1, PCF11, PDE2A, PGA3, PGA4, PGLYRP3, PGLYRP4, PINLYP, PLA2G1B, PLA2G2A, PLA2G3, PLA2G5, PLAC9, PNLIP, PRELP, PRRT4, PRSS1, PRSS2, PRSS22, PRSS27, PRSS3, PTGDS, PTGS1, PTN, RAET1E, RAET1G, RDH12, RDH5, RGMA, RIC3, RSPO1, SBSN, SCGB1A1, SCUBE2, SERPINB2, SFRP1, SFTA2, SGCA, SLPI, SLURP1, SMOC2, SPARCL1, SPINK5, SPINK7, SRPX, SRPX2, ST3GAL4, ST6GALNAC6, TCN1, TENT5B, TEX101, TF, THBS3, THSD4, TNFRSF25, TNXB, TPO, TPSB2, TPSD1, TRNP1, UPK3B, UTY, VIT, VLDLR, WNT5B, ZFYVE21, ZNF433

Column: JCSM-11-947-s009.xlsx-Table_S5-Unnamed_3
Genes (174): ACACB, ACSF2, ADAM33, ADAMTS1, ADAMTS13, ADAMTS15, ADAMTSL4, ADGRD1, ADM, AGER, AKR1C1, ALB, ALKAL2, AMY2B, ANGPTL1, ANGPTL4, ANO7, APBB1, APOD, AZGP1, B4GALNT3, BMPER, C16orf89, C2orf92, C5, C7, CA9, CADM3, CARNS1, CASQ2, CCL14, CCN5, CCNL2, CD300LG, CELA2A, CELA3A, CELA3B, CES4A, CFC1, CFD, CHAD, CHGA, CHGB, CHIA, CHRD, CHRDL1, CLEC3B, CLPS, CLU, CNTFR, CNTN3, COL28A1, COL2A1, COL4A3, COL4A5, CPA1, CPA2, CPB1, CRLF1, CSAD, CTRB1, CTRB2, CTSF, CXCL17, CYP2C8, CYP2C9, CYP2E1, D2HGDH, DPT, DUOX1, ECRG4, EGFL8, ENHO, ERO1B, FAM20A, FGA, FGG, FHL1, FMO5, FST, FXYD1, GABBR1, GALNT15, GBGT1, GC, GHRL, GKN1, GKN2, GPER1, GPIHBP1, GPR162, GPX3, GREM2, GRIA4, GUCA2B, HYAL1, IGFALS, IGFBP2, IGFBP6, IL11RA, IL33R, ITIH4, ITIH5, IZUMO4, KLK11, LAMA2, LCN10, LCN6, LGI4, LIFR, LIPF, LTF, LY6G5B, LY6H, LYPD6B, MAMDC2, METTL17, MST1, MT1G, MUC5AC, MUC6, MYOC, NCAM1, NPY, ORM1, ORM2, PDE2A, PDIA2, PDILT, PEBP4, PGA3, PGA4, PGA5, PGC, PILRB, PLA2G1B, PLAC9, PNLIP, PRELP, PRSS1, PSAPL1, PTX3, RAB26, RDH12, RGMA, RGMB, RIC3, RNLS, RSPO2, SBSPON, SCGB2A1, SCUBE2, SEMA3B, SERPINA5, SFRP1, SFRP5, SGCA, SIDT2, SOSTDC1, SRPX, SST, TFF2, TIMP4, TMEM178A, TNXB, TPSB2, TPSD1, TTR, VEGFD, VIP, VIPR2, VLDLR, VWA5B2, XYLT2

Column: JCSM-11-947-s009.xlsx-Table_S5-Unnamed_4
Genes (139): A2ML1, ABI3BP, ACP3, ADGRF1, ADIPOQ, AGT, AMPD1, ANGPTL1, APOD, AZGP1, BOC, BPIFB1, C16orf89, C7, CASQ1, CASQ2, CCL14, CCL2, CD24, CEACAM5, CEACAM7, CFD, CHL1, CHRDL1, CLDN7, CLEC3B, CLU, CNTFR, CP, CRISP3, CRTAC1, CXCL12, CXCL17, CYP2C18, CYP2E1, CYP2F1, CYP2J2, DEFB1, DHRS9, DIO2, DKK4, DLK1, DNASE1L3, DPT, ECM1, ECRG4, EHF, ENDOU, EPHX3, EPS8L1, FCGBP, FGF7, FHL1, FMO2, FRZB, FXYD1, GABRP, GALNT12, GPX3, GREM2, HJV, HP, HRC, HS3ST1, IGSF10, IL1RN, IL34, KLK11, KLK12, KLK13, LCN2, LIPH, LNX1, LRG1, LTF, LYNX1, LYPD2, LYZ, MAMDC2, MANSC1, MFAP4, MIA, MMRN1, MUC20, MUC7, MYL1, MYOC, NMU, NPPC, NTF3, NUCB2, OCLN, OGN, PCDH1, PEBP4, PIP, PLA2G2A, PLAC9, PRELP, PRH2, PROM1, PRR4, PRSS27, PRSS3, PTGDS, PTN, RAET1E, RBP4, RDH12, RGMA, SCGB1A1, SCGB3A1, SERPINB2, SFRP1, SFTA2, SGCA, SLC25A25, SLPI, SLURP1, SOD3, SPINK5, SPINK7, SRL, STATH, TCN1, TENT5B, TF, TFF3, TGFBR3, THSD4, TNXB, TRNP1, UPK3B, UTY, VIT, VWA2, WFDC2, WIF1, ZG16B

Column: JCSM-11-947-s009.xlsx-Table_S5-Unnamed_5
Genes (501): A2M, ABCG1, ABI3BP, ACACB, ACE, ACR, ACRBP, ACVRL1, ADAM33, ADAMTS1, ADAMTS10, ADAMTS15, ADAMTS2, ADAMTS7, ADAMTS8, ADAMTS9, ADAMTSL2, ADAMTSL3, ADAMTSL4, ADGRD1, ADM, ADM5, AEBP1, AGER, AGRP, AGTPBP1, ALAS2, ALB, ALKAL2, ALPL, ALPP, AMY2B, ANGPT1, ANGPTL1, ANKDD1A, AOAH, AOC2, AOC3, APBB1, APCDD1, APOA1, APOD, APOL3, ARHGAP6, ART4, AXIN2, AZU1, B3GALNT1, BCHE, BMAL1, BMP1, BMP2, BMP6, BMPER, BOC, BST1, C1QB, C1QTNF1, C1QTNF7, C1R, C1S, C2orf92, C7, CADM3, CALCRL, CAMP, CASQ2, CCBE1, CCDC3, CCDC85A, CCK, CCL14, CCL15, CCL21, CCL23, CCN1, CCN2, CCN5, CCNL1, CCNL2, CD177, CD22, CD300LF, CD300LG, CDH13, CDH23, CDH5, CDHR4, CEACAM19, CES1, CES4A, CFD, CFP, CHI3L2, CHN1, CHRD, CHRDL1, CLDN15, CLEC2B, CLEC3B, CLU, CNTFR, CNTN4, CNTNAP3, CNTNAP3B, COL16A1, COL21A1, COL27A1, COL4A2, COL4A3, COL4A5, COL5A3, COL6A1, COL6A2, COL6A5, COL6A6, COLGALT2, CPA3, CPAMD8, CPB2, CRISPLD2, CRTAC1, CRY2, CSAD, CSF3, CST7, CTRL, CTSG, CX3CL1, CXCL12, CXCL2, CXCL3, D2HGDH, DCN, DDR2, DDX17, DEFA1, DEFA1B, DEFA3, DEFA4, DEPP1, DIPK2B, DKK2, DKK3, DLG4, DLL1, DNASE1L3, DPEP2, DPT, DSE, DUOX1, ECM2, ECRG4, EDN1, EDNRB, EFEMP1, EFEMP2, EGFL6, EGFL7, EGFL8, ELANE, ELN, EMCN, EMID1, EMILIN1, EOGT, F10, F11, F2RL3, FAM180A, FAS, FBLN1, FBLN5, FBN1, FCAR, FCN1, FCN3, FGF10, FGF7, FGFBP2, FGFR1, FGFR4, FHL1, FIBIN, FLT1, FLT4, FMO2, FMO3, FMOD, FOLR3, FRAS1, FREM1, FST, FSTL1, FSTL3, FXYD1, GABBR1, GALNT15, GAS1, GAS6, GASK1A, GDF10, GFPT2, GKN2, GNLY, GNRH1, GPER1, GPIHBP1, GPR162, GPX3, HEPH, HGF, HHIP, HMCN1, HMCN2, HRC, HYAL1, HYAL2, ICAM2, ID1, IDUA, IFNGR1, IGF1, IGFBP6, IGFBP7, IGIP, IGSF10, IL11RA, IL15RA, IL18R1, IL18RAP, IL1R1, IL1R2, IL33R, IL3RA, IL4R, IL6, IL7R, INPP5A, IRAK3, ITGAL, ITGAX, ITIH3, ITIH4, ITIH5, ITLN1, ITLN2, IZUMO4, JAML, KIFC2, KLK10, KLK11, LAMA2, LAMA3, LAMA4, LAMA5, LAMB1, LAMB2, LAMC3, LAMP3, LAT, LCAT, LCN10, LCN6, LDLR, LGI3, LGI4, LIFR, LILRA2, LILRB3, LPL, LRCOL1, LRP1, LRP4, LRRC32, LRRC4B, LRRC70, LRRN3, LTBP2, LTBP4, LTK, LY6G5B, LYNX1, MAMDC2, MASP1, MATN2, MATN3, MAU2, MCF2L, MDGA1, MEGF6, MEIS1, METRNL, METTL17, MFAP4, MFGE8, MFNG, MGAT3, MGP, MLXIPL, MMP19, MMP2, MMP25, MMP28, MMRN1, MMRN2, MPIG6B, MPO, MS4A14, MSRB3, MYOC, N4BP2L2, NBPF26, NCAM1, NFASC, NID1, NKG7, NPNT, NPPA, NRCAM, NRG1, NTM, NTNG1, NTNG2, NXPH3, ODAM, OGN, OLFM1, OLFML1, OLFML3, OMD, OMG, OSCAR, OVCH1, OVCH2, P3H2, PAPLN, PARP15, PARVB, PATL2, PCDH12, PCDH15, PCF11, PCOLCE2, PCSK5, PCSK9, PDE2A, PDGFB, PDGFRA, PDGFRB, PEAR1, PEBP4, PECAM1, PENK, PF4, PGC, PGLYRP1, PHACTR1, PI3, PIGL, PIK3IP1, PILRA, PILRB, PINLYP, PIWIL4, PKDCC, PLA1A, PLA2G1B, PLA2G2A, PLA2G3, PLA2G5, PLAC9, PPBP, PPT2, PRCD, PRELP, PRF1, PRG4, PRKD1, PROK2, PRSS53, PRTN3, PTGDS, PTGIR, PTN, PTPRB, PTPRC, PTPRD, PTPRS, PTX3, RAMP2, RAPGEF5, RARRES1, RARRES2, RASGEF1B, RBP4, RDH5, RELT, RETN, RGCC, RGL4, RHOQ, RIC3, RNASE2, RNASE4, RNF146, RS1, RSPO1, RSPO2, RSPO3, RSPO4, SAA1, SATB1, SBSPON, SCARF1, SCGB1A1, SCUBE1, SECISBP2, SELENOO, SELENOP, SEMA3B, SEMA3F, SEMA3G, SEMA5A, SEMA6A, SEMA6D, SERPINA3, SERPINE1, SERPING1, SFRP1, SFTPA1, SFTPA2, SFTPB, SFTPD, SGCA, SH3RF3, SHE, SIDT2, SIRPB1, SLC25A25, SLIT2, SLIT3, SLPI, SNED1, SOD3, SOSTDC1, SPARCL1, SPOCK2, SPON1, SPON2, SRGN, SRPX, ST6GALNAC2, ST6GALNAC5, ST6GALNAC6, ST8SIA6, SVEP1, TEK, TENT5B, TFPI, TG, TGFBR3, THBS1, THBS3, THSD4, TIE1, TIMP2, TIMP3, TIMP4, TINAGL1, TMEM108, TMEM119, TMEM178A, TMEM44, TNFRSF11B, TNFRSF14, TNFRSF1B, TNFRSF6B, TNFSF12, TNFSF12-TNFSF13, TNXB, TPSAB1, TPSB2, TPSD1, TPST2, TYRP1, UPK3B, UTY, VASH1, VEGFC, VEGFD, VIP, VNN2, VSTM4, VWF, WFDC1, WIF1, WNT11, WNT2, WNT3A, WSB1

Column: JCSM-11-947-s009.xlsx-Table_S5-Unnamed_6
Genes (617): A2M, ABI3BP, ACACB, ACE, ACHE, ACP5, ACR, ACRBP, ACSF2, ACVRL1, ADAM33, ADAM8, ADAMTS1, ADAMTS10, ADAMTS15, ADAMTS2, ADAMTS7, ADAMTS8, ADAMTS9, ADAMTSL2, ADAMTSL3, ADAMTSL4, ADGRD1, ADGRE5, ADGRG6, ADM5, AEBP1, AGER, AGR3, AGRP, AGT, AGTPBP1, AHCYL2, ALAS2, ALB, ALKAL2, ALPL, ALPP, AMY2B, ANG, ANGPT1, ANGPTL1, ANKDD1A, AOAH, AOC2, AOC3, APBB1, APOA1, APOD, APOH, APOL3, ARHGAP45, ARHGAP6, ART4, ASAH1, AXIN2, AZGP1, AZU1, B3GNT7, B3GNT8, BCHE, BMAL1, BMP2, BMP4, BMP6, BMPER, BPI, BST1, BTN3A1, BTN3A3, C10orf95, C16orf89, C1QA, C1QB, C1QTNF1, C1QTNF2, C1QTNF5, C1QTNF7, C1R, C1S, C1orf198, C2, C2orf92, C3, C4A, C4B, C4BPA, C4BPB, C5, C6, C7, CABLES1, CACNA2D4, CADM3, CALCRL, CAMP, CASQ2, CCBE1, CCDC149, CCDC85A, CCDC88B, CCK, CCL13, CCL14, CCL15, CCL2, CCL21, CCL23, CCN1, CCN2, CCN5, CCNL1, CCNL2, CD177, CD22, CD300LF, CD300LG, CD4, CD55, CD59, CDH11, CDH13, CDH23, CDH5, CDHR4, CEACAM19, CES1, CES4A, CFD, CFH, CFI, CFP, CHI3L2, CHIA, CHN1, CHRD, CHRDL1, CLDN15, CLEC2B, CLEC3B, CLU, CNTFR, CNTN4, CNTNAP3B, COL14A1, COL21A1, COL4A2, COL4A3, COL4A4, COL5A3, COL6A1, COL6A2, COL6A5, COL6A6, COL8A1, COLQ, CPA3, CPAMD8, CPB2, CPM, CPQ, CRELD1, CRISPLD2, CRLF1, CRTAC1, CRY2, CSAD, CSF1, CSF2RA, CSF3, CSGALNACT1, CST3, CST6, CST7, CTRL, CTSE, CTSG, CTSH, CTSO, CTSS, CTSW, CXCL12, CXCL17, CXCL2, CXCL3, CXCL5, D2HGDH, DCN, DDR2, DDX17, DEFA1, DEFA1B, DEFA3, DEFA4, DEPP1, DIPK2B, DIXDC1, DKK2, DKK3, DLG4, DMBT1, DNASE1L3, DPEP2, DPT, DUOX1, ECM2, ECRG4, EDIL3, EDN1, EDNRB, EFEMP1, EFEMP2, EGFL7, EGFL8, ELANE, ELN, EMCN, EMILIN1, EOGT, EPDR1, ERN1, F10, F11, F2RL3, F8, FAM107B, FAM180A, FAM20A, FAM78A, FAS, FBLN1, FBLN5, FBN1, FCAR, FCGRT, FCN1, FCN3, FCRL1, FGA, FGF10, FGF18, FGF7, FGFR1, FGFR4, FGFRL1, FGG, FGL2, FHL1, FIBIN, FLT1, FLT4, FMO2, FMO3, FMO5, FMOD, FN1, FOLR3, FREM1, FRZB, FSTL1, FSTL3, FXYD1, GABBR1, GAL3ST1, GALC, GALNT15, GAS6, GASK1A, GBGT1, GDF10, GDF15, GFPT2, GGT1, GKN2, GLS, GNLY, GNRH1, GPC5, GPER1, GPIHBP1, GPR162, GPX3, HEPH, HGF, HHIP, HLA-C, HLA-DPA1, HLA-DQB1, HMCN1, HMCN2, HP, HPSE2, HRC, HSD17B11, HYAL1, HYAL2, ICAM1, ICAM2, ICAM4, ID1, IDUA, IFNGR1, IGF1, IGFBP6, IGFBP7, IGIP, IGSF10, IL11RA, IL15RA, IL18BP, IL18R1, IL18RAP, IL1R1, IL1R2, IL33R, IL3RA, IL4R, IL6, IL6R, IL6ST, IL7R, INPP5A, IRAK3, ITGA9, ITGAL, ITGAX, ITGB2, ITGB3, ITGBL1, ITIH3, ITIH4, ITIH5, ITLN1, ITLN2, IZUMO4, JAML, KIFC2, KLK11, KNDC1, LAMA2, LAMA4, LAMA5, LAMB1, LAMB2, LAMC3, LAMP3, LAT, LAT2, LCAT, LCN10, LCN6, LDLRAD2, LEAP2, LEFTY2, LGI3, LGI4, LIFR, LILRA2, LILRB3, LIPH, LPL, LRCOL1, LRP1, LRP2, LRRC32, LRRC4B, LRRC70, LRRN3, LST1, LTBP2, LTBP3, LTBP4, LTK, LY6G5B, LY86, MAMDC2, MASP1, MASP2, MATN3, MCF2L, MEGF6, MEIS1, METRNL, METTL17, MFAP4, MFGE8, MFNG, MGAT3, MGAT4A, MGP, MLXIPL, MMP19, MMP2, MMP25, MMP28, MMRN1, MMRN2, MOXD1, MPIG6B, MPO, MS4A14, MSLN, MSRA, MSRB3, MST1, MUC1, MYOC, N4BP2L2, NAPSA, NBL1, NBPF26, NCAM1, NDNF, NFASC, NID1, NID2, NKG7, NPNT, NPPA, NRP1, NTM, NTN4, NTNG1, NTNG2, NXPH3, OCLN, OGN, OLFML1, OLFML3, OMD, OMG, ORM1, ORM2, OSCAR, OVCH1, OVCH2, OVGP1, PAPLN, PARP15, PATL2, PCDH1, PCDH12, PCDH15, PCF11, PCOLCE, PCOLCE2, PCSK2, PCSK5, PDE2A, PDGFB, PDGFRA, PDGFRB, PEAR1, PEBP4, PECAM1, PENK, PF4, PGC, PGLYRP1, PHACTR1, PIGL, PIK3IP1, PILRA, PILRB, PIWIL4, PKDCC, PLA1A, PLA2G10, PLA2G1B, PLA2G2A, PLA2G5, PLAC9, POFUT2, PON2, PPBP, PRCD, PRELP, PRF1, PRG4, PRKD1, PROK2, PROS1, PRSS53, PRTN3, PTGDS, PTGIR, PTPRB, PTPRC, PTPRD, PTPRE, PTX3, QPRT, QSOX1, RAMP2, RAPGEF5, RARRES1, RARRES2, RASGEF1B, RASSF3, RBP4, RDH5, RELT, RETN, RGCC, RGL4, RIC3, RNASE1, RNASE2, RNASE4, RNF146, ROR1, RS1, RSPO1, RSPO2, RSPO3, RSPO4, SAMD11, SATB1, SBSPON, SCARF1, SCGB1A1, SCGB3A1, SCGB3A2, SCN1B, SCUBE1, SEC22C, SECISBP2, SELENOP, SEMA3B, SEMA3G, SEMA5A, SEMA6A, SERPINA1, SERPINA3, SERPINF2, SERPING1, SFTA2, SFTPA1, SFTPA2, SFTPB, SFTPD, SGCA, SGSH, SH3RF3, SHE, SHH, SIDT2, SIGLEC7, SIRPB1, SLC15A3, SLC25A25, SLIT2, SLIT3, SLPI, SNED1, SNTB1, SOD3, SOSTDC1, SPARCL1, SPOCK2, SPON1, SPON2, SRGN, SRPX, SSC5D, ST6GALNAC5, ST6GALNAC6, SVEP1, TEK, TENT5B, TFPI, TGFBR3, THBS1, THBS3, THSD4, TIE1, TIMP2, TIMP3, TIMP4, TINAGL1, TMEM108, TMEM119, TMEM178A, TNFRSF11B, TNFRSF14, TNFRSF1B, TNFRSF6B, TNFSF12, TNFSF12-TNFSF13, TNXB, TPSAB1, TPSB2, TPSD1, TRABD2B, TREM1, TRNP1, TYRP1, UNC5C, UPK3B, UTY, VASH1, VEGFC, VEGFD, VIP, VNN1, VNN2, VSTM2L, VSTM4, VTN, VWF, WFDC1, WIF1, WNT11, WNT2, WSB1, XPNPEP2, ZNF438

Column: JCSM-11-947-s009.xlsx-Table_S5-Unnamed_7
Genes (158): ACACB, ADAMTS1, ADAMTS13, ADAMTS2, ADAMTSL2, ADGRA3, AFM, AGER, ALKAL2, ALPL, ANGPTL6, APOA4, APOA5, APOF, AZGP1, BCHE, BGN, BMPER, C1QTNF1, C1R, C6, C7, C8A, C9, CCBE1, CCL14, CCL19, CCL21, CCL23, CCN1, CCNL1, CCNL2, CD5L, CES3, CES4A, CFHR3, CFP, CHRD, CHST4, CNDP1, CNTFR, CNTN3, COL27A1, COLEC10, COLEC11, CRHBP, CRP, CSAD, CXCL12, CXCL14, CXCL2, CYP21A2, CYP2A6, CYP2A7, CYP2B6, CYP2C19, CYP2C8, CYP2C9, CYP2E1, DBH, DCN, DEFA1, DEFA1B, DEFA3, DNASE1L3, DPT, ECM1, EPO, F9, FAM180A, FCN2, FCN3, FGB, FGL1, FXYD1, GABBR1, GASK1A, GCGR, GDF2, GGT5, GREM2, HAMP, HAPLN4, HGF, HGFAC, HHIP, HP, HPX, ID1, IGF1, IGF2, IGFALS, IGFBP3, IGSF9, IL1RAP, IL33R, IL4R, INS-IGF2, JCHAIN, LCAT, LCN12, LIFR, LIPG, LPA, LRCOL1, LRG1, LY6E, LY6G5B, MBL2, MFAP3L, MFAP4, MLXIPL, MPPED1, MST1, MT1G, MUC3A, MUC6, NRG1, NTF3, OIT3, OLFML3, ORM1, ORM2, OXT, PAMR1, PDGFRA, PGA3, PGA4, PILRB, PLA2G2A, PLGLB1, PLGLB2, PRELP, PROZ, PRSS1, PRSS2, PRSS53, PRSS8, PTPRS, PZP, RASGEF1B, RIC3, RSPO3, SAA1, SAA2, SAA4, SATB1, SERPINA3, SERPINE1, SFRP5, SLC39A14, SLC39A5, SLC3A1, SRPX, TMEM25, TSLP, VEGFA, VNN1

Column: JCSM-11-947-s009.xlsx-Table_S5-Unnamed_8
Genes (432): A2M, ABI3BP, ACACB, ADAM33, ADAMTS1, ADAMTS10, ADAMTS8, ADAMTSL1, ADAMTSL3, ADAMTSL4, ADCYAP1R1, ADGRD1, ADM, AGER, AKR1C1, ALKAL2, AMY2B, ANGPTL1, ANGPTL2, ANGPTL7, ANKDD1A, AOC3, APBB1, APOD, ARHGAP6, B4GALNT1, BCAM, BCHE, BGLAP, BMAL1, BMP3, BMP6, BOC, C16orf89, C1QL1, C1QTNF4, C1QTNF7, C1R, C1S, C2orf92, C3, C4A, C4B, C7, CA11, CACNA2D1, CADM3, CARTPT, CASQ1, CASQ2, CCBE1, CCDC80, CCK, CCL11, CCL13, CCL14, CCL2, CCL21, CCL23, CCN1, CCN5, CCNL1, CCNL2, CD300LG, CDH19, CDON, CEACAM19, CELA3A, CERS1, CES1, CES4A, CFD, CFH, CHADL, CHGA, CHGB, CHL1, CHRD, CHRDL1, CHRDL2, CHST10, CILP, CLCA1, CLEC2B, CLEC3B, CLPS, CLU, CMA1, CNTFR, CNTN1, CNTN3, CNTN4, CNTNAP3, CNTNAP3B, COL14A1, COL16A1, COL21A1, COL24A1, COL28A1, COL4A2, COL4A5, COL5A3, COL6A1, COL6A2, COL6A3, COLGALT2, COLQ, CP, CPA1, CPA3, CPAMD8, CPB1, CPE, CPM, CPQ, CPXM2, CRELD1, CRISPLD2, CRLF1, CRTAC1, CRY2, CSAD, CSF1, CTRB1, CTRB2, CTSF, CTSG, CTSL, CXCL12, CYP21A2, CYP26B1, CYP2E1, CYTL1, DCN, DDR2, DDX17, DEFB124, DEPP1, DIPK2B, DIXDC1, DLG4, DPEP2, DPT, ECRG4, EDIL3, EDNRB, EFEMP1, EFEMP2, EGFL7, EGFL8, EHBP1, ELN, EMILIN1, EMILIN3, ENHO, ENTREP2, EPHA4, EPHA7, ERO1B, F8, FAM131A, FAM20C, FBLN1, FBLN2, FBLN5, FGF10, FGF7, FGFBP2, FGFR1, FGFR2, FGL2, FHL1, FHOD3, FIBIN, FLT4, FMO2, FN1, FOLR2, FST, FSTL1, FSTL3, FXYD1, GABBR1, GALNT15, GAS1, GASK1A, GCG, GDF10, GDNF, GFPT2, GFRA2, GNRH1, GP2, GPER1, GPIHBP1, GPNMB, GPR162, GPX3, GREM2, GSDME, GSN, GUCA2A, GUCA2B, HMCN2, HP, HPSE2, HRC, HSPG2, HTRA1, IDUA, IGF1, IGFBP4, IGFBP5, IGFBP6, IGIP, IGSF11, IL11RA, IL17B, IL17RC, IL1R1, IL33R, IL4R, IL6R, IL6ST, INPP5A, IRAK3, ITGB3, ITIH4, ITIH5, IZUMO4, KCNIP3, L1CAM, LAMA2, LAMA4, LAMA5, LAMB1, LAMB2, LAT, LCAT, LCN10, LCN6, LDLRAD2, LEAP2, LGI1, LGI4, LIFR, LILRB3, LOXL4, LPL, LRRC4B, LRRTM1, LTBP3, LTBP4, LTK, LY6G5B, LY6H, LYNX1, MAMDC2, MASP1, MASP2, MATN2, MBNL1, MDFIC, MDGA1, MEIS1, MEIS3, METTL17, METTL24, MFAP4, MFAP5, MFGE8, MGP, MIA, MMP17, MMP28, MMRN1, MMRN2, MS4A14, MSRB3, MST1, MXRA7, MYOC, NBPF26, NCAM1, NFASC, NGF, NID1, NPPA, NPTX1, NPTX2, NPTXR, NPY, NRP2, NRTN, NRXN1, NRXN2, NT5DC3, NTN1, NXPH3, OGN, OLFM1, OLFML2A, OLFML3, OMD, OSMR, P3H2, PAMR1, PAPLN, PCOLCE2, PCSK1N, PCSK2, PCSK5, PDE2A, PDGFRA, PDGFRL, PDZRN4, PEAR1, PENK, PGA3, PGA4, PI15, PIANP, PILRB, PINLYP, PKDCC, PLA2G5, PLAC9, PLGLB1, POMC, PPOX, PRCD, PRELP, PRKD1, PRNP, PRSS1, PRSS53, PTGDS, PTGS1, PTN, PTPRS, PTX3, PXDN, PYY, RAB9B, RARRES2, RDH5, RGMA, RHOQ, RIC3, RNF146, RNF150, ROR1, RSPO2, RSPO3, SATB1, SCARF1, SCG2, SCN1B, SCPEP1, SCRG1, SCUBE2, SELENOM, SEMA3B, SEMA3G, SEMA4C, SEMA6A, SEMA6C, SEMA6D, SERPINA3, SERPINA5, SERPINF1, SERPING1, SFRP1, SFRP2, SFRP5, SGCA, SHE, SIDT2, SLC8A1, SLIT2, SLIT3, SNED1, SPARCL1, SPOCK1, SPON1, SRPX, SSC5D, SST, ST6GALNAC2, ST6GALNAC6, SVEP1, TAC1, TENT5B, TF, TGFB3, TGFBR3, THBS3, THBS4, TIE1, TIMP2, TIMP3, TIMP4, TMEM178A, TMEM179, TMEM25, TMIGD1, TNC, TNFRSF14, TNFSF12, TNXB, TPO, TPSAB1, TPSB2, TPSD1, TRNP1, TTLL11, UTY, VEGFB, VEGFD, VIP, VIPR2, VIT, VSTM4, VWF, WFDC1, WHRN, WNT5B, WNT6, WNT9A, WSB1, ZG16, ZNF34

Column: JCSM-11-947-s009.xlsx-Table_S5-Unnamed_9
Genes (447): A2M, ABI3BP, ACACB, ADAM33, ADAMTS1, ADAMTS10, ADAMTS13, ADAMTS15, ADAMTS8, ADAMTS9, ADAMTSL1, ADAMTSL3, ADAMTSL4, ADCYAP1R1, ADGRD1, ADM, AGER, AKR1C1, ALKAL2, AMY2B, ANGPTL1, ANGPTL2, ANGPTL4, ANGPTL7, ANKDD1A, AOC3, APBB1, APOD, APOL3, ARHGAP6, B4GALNT1, BCAM, BCHE, BGLAP, BMAL1, BMP3, BMP6, BOC, C16orf89, C1QL1, C1QTNF4, C1QTNF7, C1R, C1S, C2orf92, C3, C4A, C4B, C7, CA11, CABP1, CACNA2D1, CADM3, CARTPT, CASQ1, CASQ2, CBLN3, CCBE1, CCDC80, CCK, CCL11, CCL14, CCL2, CCL21, CCL23, CCN1, CCN5, CCNL1, CCNL2, CD300LG, CDH19, CDON, CEACAM19, CELA3A, CELA3B, CERS1, CES1, CES4A, CFD, CFH, CHADL, CHGA, CHGB, CHL1, CHRD, CHRDL1, CHRDL2, CHST10, CILP, CLEC2B, CLEC3B, CLPS, CLU, CNTFR, CNTN1, CNTN2, CNTN3, CNTN4, CNTNAP3, CNTNAP3B, COL14A1, COL16A1, COL21A1, COL24A1, COL27A1, COL28A1, COL4A5, COL5A3, COL6A1, COL6A2, COL6A3, COLGALT2, COLQ, CP, CPA1, CPA3, CPAMD8, CPB1, CPQ, CPXM2, CRELD1, CRISPLD2, CRLF1, CRTAC1, CRY2, CSAD, CSF1, CTRB1, CTRB2, CTSF, CTSG, CTSL, CXCL12, CYP21A2, CYP26B1, CYP2E1, CYTL1, D2HGDH, DCN, DDR2, DDX17, DEFB124, DEPP1, DIXDC1, DLG4, DLL1, DPT, ECRG4, EFEMP2, EGFL7, EGFL8, EHBP1, ELN, EMILIN1, EMILIN3, ENTREP2, EOGT, EPHA4, EPHA7, ERO1B, F8, FAM131A, FAM20C, FBLN1, FBLN2, FBLN5, FGF10, FGF7, FGFBP2, FGFR1, FGFR2, FGL2, FHL1, FHOD3, FIBIN, FLT4, FMO2, FOLR2, FST, FSTL1, FSTL3, FXYD1, GABBR1, GALNT15, GAS1, GASK1A, GDF10, GDNF, GFPT2, GFRA2, GNRH1, GP2, GPER1, GPIHBP1, GPNMB, GPR162, GPX3, GREM2, GSDME, GSN, GUCA2B, HMCN2, HRC, HSPG2, HTRA1, HYAL1, IDUA, IGF1, IGFBP4, IGFBP5, IGFBP6, IGIP, IGSF11, IL11RA, IL17B, IL17RC, IL1R1, IL33R, IL4R, IL6R, IL6ST, INPP5A, INTS3, IRAK3, ITGB3, ITIH4, ITIH5, IZUMO4, KCNIP3, KIFC2, KLHL22, KLKB1, L1CAM, LAG3, LAMA2, LAMA4, LAMA5, LAMB1, LAMB2, LAT, LCAT, LCN10, LCN6, LDLRAD2, LEAP2, LGI1, LGI4, LIFR, LILRB3, LOXL4, LPL, LRRC4B, LRRTM1, LTBP3, LTBP4, LTK, LVRN, LY6G5B, LY6H, LYNX1, MAMDC2, MASP1, MASP2, MATN2, MDFIC, MDGA1, MEGF6, MEIS1, MEIS3, METTL17, METTL24, MFAP4, MFAP5, MFGE8, MGP, MIA, MLXIP, MMP17, MMP19, MMP28, MMRN1, MMRN2, MS4A14, MSRB3, MST1, MXRA7, MYOC, NBPF26, NCAM1, NFASC, NGF, NID1, NLGN3, NME3, NPPA, NPTX1, NPTX2, NPTXR, NRP2, NRTN, NRXN1, NRXN2, NT5DC3, NTN1, NXPE3, NXPH3, OGN, OLFM1, OLFML2A, OLFML3, OMD, OSMR, P3H2, P3H3, PAMR1, PAPLN, PCOLCE2, PCSK1N, PCSK2, PCSK5, PDE2A, PDGFRA, PDGFRL, PDZRN4, PEAR1, PENK, PGA3, PGA4, PI15, PIANP, PILRB, PINLYP, PKDCC, PLA2G2C, PLA2G5, PLAC9, PLGLB1, PNLIP, POFUT2, POMC, PPOX, PRCD, PRELP, PRKD1, PRNP, PRSS1, PRSS53, PTGDS, PTGS1, PTN, PTPRS, PTX3, PXDN, PYY, RAB9B, RARRES2, RASSF3, RDH5, RET, RGMA, RHOQ, RIC3, RNF146, RNF150, ROR1, RSPO2, RSPO3, SAMD11, SATB1, SCARF1, SCN1B, SCPEP1, SCRG1, SCUBE2, SEC22C, SELENOM, SEMA3B, SEMA3E, SEMA4C, SEMA6A, SEMA6C, SEMA6D, SERPINA3, SERPINA5, SERPINF1, SERPING1, SFRP1, SFRP2, SFRP5, SGCA, SHE, SIDT2, SLC8A1, SLIT2, SLIT3, SNED1, SOD3, SPARCL1, SPATA20, SPOCK1, SRPX, SSC5D, SST, ST6GALNAC2, ST6GALNAC6, SVEP1, TENT5B, TF, TGFB3, TGFBR3, THBS3, THBS4, TIMP2, TIMP3, TIMP4, TMEM178A, TMEM179, TMEM25, TNC, TNFRSF14, TNFSF12, TNXB, TPO, TPSAB1, TPSB2, TPSD1, TPST1, TRNP1, TTLL11, UTY, VEGFB, VEGFD, VIP, VIPR2, VIT, VSTM4, VWF, WFDC1, WHRN, WNT5B, WNT6, WNT9A, WSB1, WSCD2, ZG16, ZNF34, ZNF438

Column: JCSM-11-947-s009.xlsx-Table_S5-Unnamed_10
Genes (284): ADAMTS14, ADAMTS3, ADAMTSL4, ADAMTSL5, ADGRD1, ADGRV1, ADPRS, AFP, AGK, AIG1, AK4, AKR1C1, ALAS2, ALDOA, AMH, ANK1, APOC1, APOE, APOM, ARHGAP6, ART3, ASAH2, ATP5PB, AXIN2, B4GALNT1, B4GALNT4, B9D1, BCAP29, BCAR1, BLVRB, C11orf24, C17orf58, C1QL4, C1QTNF12, C1orf159, C1orf198, C3, CA11, CA9, CALU, CCL2, CCL24, CCL26, CCN1, CD24, CD3D, CD59, CD80, CDC45, CDCP1, CFH, CFI, CHPF, CHRNA5, CIAO2A, CILP, CKMT1A, CKMT1B, CLDN7, CLEC18B, CMPK1, COL15A1, COL6A5, COLEC11, COLGALT2, COPS6, CPAMD8, CPZ, CR1L, CT55, CTSH, CTSL, CUTA, CXCL11, DDR1, DDT, DEF8, DHH, DIXDC1, DKKL1, DLK1, DMKN, DNAH14, DSG2, ECM1, ENDOG, EPCAM, EPHB4, EPS8L1, ERBB3, F12, F2RL3, FAM9B, FAT1, FCRLB, FGF5, FGFR3, FGFR4, FKBP14, FKBP9, FLT1, FN1, FUCA2, GABRG3, GAL, GAL3ST1, GALNT12, GATD3, GCSH, GDF15, GLB1L2, GOT2, GPX4, GSDME, GTPBP10, GYPB, HAMP, HAPLN2, HCCS, HEPH, HIBADH, HJV, HRC, HS2ST1, HSD17B7, HSP90B1, HSPA5, HTATIP2, HYAL1, ICAM4, ID1, IGF1, IGFBP4, IGSF11, IL23A, IL40, IL6, INHBE, KAZALD1, KDM1A, KLK1, KLK13, KMT5A, KREMEN2, LAMB1, LAMB3, LARGE2, LIFR, LINGO1, LIPG, LIPH, LNX1, LRRC4B, LSR, LTBP4, LVRN, MAG, MALSU1, MCEE, MDK, MET, METRN, MFGE8, MICOS10-NBL1, MICOS13, MISO1, MLXIPL, MRPL2, MRPL21, MRPL22, MRPL27, MRPL32, MRPL35, MRPL52, MRPL55, MRPS14, MRPS22, MRPS28, MTHFD2, MTX2, MUC3A, NAXE, NCBP2AS2, NDUFS8, NDUFV1, NECAB3, NGRN, NME1, NME1-NME2, NMU, NOTUM, NQO2, NRTN, NUP155, NXPH4, OXCT1, P4HA1, P4HA2, PAEP, PCCB, PCDH1, PCOLCE, PCSK9, PDE11A, PDE2A, PDGFA, PDGFB, PDHA1, PDIA4, PDIA5, PDIA6, PGAM5, PHB1, PLA2G12A, PLA2G3, PLAC1, PLOD1, PNPLA4, POFUT2, POMGNT2, PPIC, PRADC1, PRDX4, PROS1, PRSS16, PRSS2, PRSS21, PRSS8, PTHLH, PTPRB, QPRT, RELN, REN, RIDA, RNASE1, RNASEH1, RTBDN, SAXO2, SCG3, SDF2L1, SDHAF4, SDHB, SEC22C, SELENOM, SEMA3A, SEMA3B, SEMA4B, SEMA4C, SERPINH1, SLC25A25, SLC39A14, SLC39A4, SLCO1A2, SOSTDC1, SPINK4, SSC4D, STC2, STOML2, TAC3, TBL2, TFAM, TFPI, TGFBR3, THOC3, TMED7-TICAM2, TMEM108, TMEM116, TMEM38B, TMEM52, TMUB1, TNFRSF12A, TNXB, TSKU, TXNRD2, UBXN8, UGT8, UQCC6, USP14, VEGFA, VEGFB, VGF, VWDE, WNT3, WSCD2

Column: JCSM-11-947-s009.xlsx-Table_S5-Unnamed_11
Genes (408): A2M, ABI3BP, ACACB, ACR, ACVR1C, ACVRL1, ADAM33, ADAMTS1, ADAMTS10, ADAMTS5, ADAMTS9, ADAMTSL4, ADCYAP1R1, ADGRD1, ADIPOQ, ADM, ADM5, AGER, AKR1C1, ALB, ALKAL2, ALPL, AMY2B, ANGPT1, ANGPT4, ANGPTL1, ANGPTL2, ANGPTL4, ANGPTL7, ANGPTL8, ANKDD1A, AOC2, AOC3, APCDD1, APOD, APOL3, ARHGAP6, BCHE, BMP2, BMP6, BMPER, BOC, BRINP1, C16orf89, C1QTNF1, C1QTNF12, C1QTNF7, C1R, C1S, C2CD2, C2orf92, C3, C6, C7, CABP1, CADM3, CASQ2, CCDC3, CCDC80, CCDC85A, CCL14, CCL21, CCL23, CCL28, CCN1, CCN5, CCNL1, CCNL2, CD200, CD300LG, CDH13, CDH23, CDH5, CEACAM19, CES1, CES4A, CFD, CFH, CFI, CHI3L1, CHL1, CHRD, CHRDL1, CHST7, CLDN15, CLEC2B, CLEC3B, CMA1, CNTFR, CNTN3, CNTNAP3, CNTNAP3B, COL14A1, COL27A1, COL4A6, COL5A3, COL6A6, COL7A1, CPA1, CPAMD8, CPM, CPXM2, CRHBP, CRLF1, CRTAC1, CRY2, CSAD, CSF1, CTSG, CX3CL1, CXCL1, CXCL12, CXCL14, CXCL2, CXCL3, CYP26B1, CYTL1, DCN, DDR2, DEFB1, DEFB124, DEPP1, DIPK2B, DLK1, DLL1, DNASE1L3, DPT, ECM2, ECRG4, EDN1, EDN3, EDNRB, EFEMP1, EGFL7, EGFL8, EGFLAM, EGFR, ELANE, ELN, EMCN, EMILIN2, EOGT, EPDR1, EPHA4, F10, F8, FAM171A1, FBLN1, FBLN2, FBLN5, FCN2, FCN3, FDCSP, FGF10, FGF7, FGFBP2, FGFR1, FHL1, FHOD3, FLT4, FMO2, FMO3, FOLR2, FREM1, FSTL1, FSTL3, FXYD1, GABBR1, GABRP, GALNT15, GAS1, GAS6, GDF10, GFPT2, GNRH1, GPER1, GPIHBP1, GPX3, GREM2, GRIA4, GSN, HMCN2, HP, HPSE2, HRC, HSD17B11, HSPG2, HYAL1, ICAM2, ID1, IGF1, IGF2, IGFBP3, IGFBP6, IGSF10, IL11RA, IL15RA, IL17B, IL18R1, IL1R1, IL33R, IL34, IL3RA, IL6, INHBB, IRAK3, ISM1, ITGB3, ITIH4, ITIH5, IZUMO4, KLK10, KLK11, KLK5, KLK6, KLK7, KLK8, LAMA2, LAMA3, LAMA4, LAMA5, LAMB3, LAMC1, LAMC3, LCAT, LCN10, LCN6, LDLRAD2, LEP, LGI4, LGR4, LIFR, LOXL4, LPL, LRP1, LRRC32, LRRC70, LTBP4, LTF, LVRN, LY6G5B, LY6K, LYNX1, MAMDC2, MASP1, MATN2, MEGF6, MEIS1, MEST, MET, MFAP4, MFGE8, MFNG, MGAT3, MIA, MLXIPL, MMP19, MMP28, MMRN1, MMRN2, MSRB3, MST1, MUCL1, MXRA7, MYOC, NCAM1, NDNF, NFASC, NGF, NID1, NMB, NRG1, NT5E, NTF3, NTF4, OAF, OGN, OLFM1, OLFM4, OLFML1, OMD, OPRPN, OVCH2, P3H2, PAMR1, PAPLN, PCOLCE2, PCSK5, PDE2A, PDGFA, PDGFD, PDGFRA, PDGFRB, PDGFRL, PDZRN4, PEAR1, PECAM1, PENK, PGA3, PGA4, PI15, PI3, PIGL, PILRB, PINLYP, PIWIL4, PKDCC, PLA2G2A, PLA2G5, PLA2R1, PLAC9, PLTP, PLXNA4, PON3, PRCD, PRELP, PRG4, PRKD1, PROM1, PROS1, PRR4, PRRT4, PRSS12, PTGDS, PTGS2, PTN, PTPRB, PTPRS, PTX3, RAMP2, RARRES1, RARRES2, RBP4, RDH5, RELN, RGCC, RGMA, RHOQ, RIC3, RNASE1, RNASE4, RNF150, RSPO1, RSPO3, SAA1, SAA2, SAA4, SATB1, SCARF1, SCGB1D2, SCGB2A2, SCGB3A1, SCN3B, SELENOP, SEMA3G, SEMA6A, SEMA6D, SERPINF1, SERPINF2, SERPING1, SFRP1, SGCA, SHE, SIDT2, SLIT2, SLIT3, SLPI, SMOC1, SNED1, SOD3, SOSTDC1, SPARCL1, SPX, SRPX, ST6GALNAC6, SVEP1, TAC1, TCN1, TCN2, TEK, TF, TFPI, TFPI2, TGFBR3, TIE1, TIMP3, TIMP4, TINAGL1, TMEM178A, TNFRSF14, TNFRSF1B, TNFRSF25, TNFRSF6B, TNXB, TPO, TRABD2B, TRNP1, TSLP, VEGFD, VIT, VSTM4, VWCE, VWF, WIF1, WNT11, WNT6, WSB1, XPNPEP2
